Paper: PMC9708566
Gene lists read by software from the paper's tables and supplementary files (Rummagene). Names were converted to human gene symbols, whatever the organism studied; row order is not kept.

Column: 41593_2022_1191_MOESM4_ESM.xlsx-AMP-AD_nominated_targets-Gene_Symbol
Caption: DAVID functional annotation clustering revealed enrichment of synaptic terms in both interactomes (Supplementary Data **2**)  DAVID functional annotation and interactome versus nominated intersection. DAVID functional annotation clustering of tau-seed interactors. DAVID functional annotation chart of tau-seed interactors. DAVID functional annotation clustering of tau-monomer interactors. DAVID functional annotation chart of tau-monomer interactors. Synaptic interactors of the tau seed and monomeric fractions
Genes (131): ACO2, ACSL1, ACTN1, ACTN2, AIFM1, AK1, AP2A1, AP2B1, AP3B2, APOE, ARHGAP26, ATP1A3, ATP1B1, ATP2A2, ATP2B1, ATP2B2, ATP5PO, ATP6V0A1, ATP6V0D1, BAIAP2, BCAS1, BSN, CACNB4, CADPS, CAPN2, CHCHD3, CIRBP, CISD1, CNKSR2, CNP, COX5B, COX6B1, CS, CYFIP2, DAP3, DBI, DCLK1, DIRAS1, DNAJC6, DNM1, DOCK3, DOCK4, DYNC1I1, ELAVL4, ENO1, EPB41L3, ETFA, FBXL16, FGF12, GABRA1, GABRG2, GAD1, GAPDH, GDA, GFAP, GPI, GPM6B, GRIA2, GSN, HNRNPM, HSPA2, IMMT, ITPR1, KPNB1, LACTB, LRP1, MAP1B, MAP2, MAPK1, MDH1, MDH2, MRPL16, NDUFA10, NDUFA13, NDUFA9, NDUFS1, NDUFS2, NDUFV1, NFS1, NIPSNAP2, NONO, NRXN3, OPALIN, OXR1, PAK1, PHGDH, PICALM, PLCB1, PLEC, PLPPR4, PPP1CC, PPP3CA, PREPL, RAB21, RAB27B, RAPGEF2, RIMS2, RPH3A, RTN1, RTN3, RTN4, RUFY3, SDHA, SEPTIN5, SH3GLB2, SLC1A2, SLC25A11, SLC30A3, SLC4A10, SLC8A2, SPCS1, SPTB, STX1A, SV2B, SYN1, SYN2, SYNGAP1, SYNPO, SYT1, SYT12, TIMM13, TMPO, TMX3, TOMM70, TTYH2, TUBB3, UNC13A, UQCRC1, VCAN, VCP, WDR1
